Source: Rummagene, which extracts columns of genes from supplementary tables. Genes are given as human symbols even where the study used another organism, and not in the table's order.

Genes (94): ACTA2, ACTB, ACTN1, ADIPOQ, ALPL, BMP2, CAPN1, CD151, CD34, CD36, CD44, CD59, CDH1, CDH2, CDH5, CDKN2A, CEACAM1, CREBBP, CRIPTO, CSF1R, CXCR4, DES, DLX5, ENG, ENO3, EP300, EPHB2, FABP1, FGF10, FGF2, FGFR2, FN1, FOXD3, GAPDH, GATA2, GSC, HAND1, HLA-DRA, HNF1A, HNF1B, IFNGR1, IRF6, ISL1, ITGA2B, ITGAL, ITGAM, JAG1, JMJD6, KLF4, MAP2, MAP2K1, MAPT, MCAM, MIXL1, MNX1, MYOD1, MYOG, NANOG, NCAM1, NES, NEUROG3, NOG, NOTCH1, PAX3, PAX5, PAX7, PDGFRA, PDX1, PECAM1, PODXL, POU5F1, PROM1, PTPRC, RPS4Y1, S100B, SHH, SLC2A2, SOX2, SOX9, SP1, SRF, SST, STAT1, STAT5A, TBXT, TERT, TGFB1, TGIF1, THY1, TNFRSF1A, TNFRSF1B, TNNI3, VCAM1, ZFP42
Column: 41467_2018_4011_MOESM9_ESM.xlsx-Plate_1_2148-Unnamed_2; 41467_2018_4011_MOESM9_ESM.xlsx-Plate_1_2148-Unnamed_9
Caption: following manufacturer’s instructions with 10 cycles of amplification. Each of the two sets of 9**6**  Supplementary Data 6

Genes (186): ABCB1, ABCG2, ACTA2, ACTN1, ADIPOQ, AFP, ALB, ALPL, ANPEP, APOE, BMP2, CAMK2A, CAPN1, CD14, CD151, CD19, CD24, CD34, CD36, CD4, CD44, CD59, CD9, CDCP1, CDH1, CDH15, CDH2, CDH5, CDKN2A, CDX2, CEACAM1, CGB8, CRABP2, CREBBP, CRIPTO, CSF1R, CTNNB1, CXCR4, DDX3X, DDX3Y, DES, DLL1, DLX5, DPPA3, E2F1, EN1, ENG, ENO3, EP300, EPCAM, EPHB2, ERAS, FABP1, FABP2, FABP4, FAS, FCGR3A, FCGR3B, FGF10, FGF2, FGFR2, FN1, FOXA1, FOXA2, FOXD3, FUT4, GATA2, GATA3, GATA4, GATA6, GCG, GFAP, GNL3, GREM1, GSC, GSK3B, HAND1, HHEX, HLA-DRA, HNF1A, HNF1B, HNF4A, HTATSF1, ICAM1, IFNGR1, IGFBP3, INHBA, IRF6, ISL1, ITGA2B, ITGA4, ITGA6, ITGAL, ITGAM, ITGAV, ITGAX, ITGB1, ITGB2, ITGB3, JAG1, JMJD6, KDR, KIT, KLF4, LEF1, LHX2, LIN28A, LRP2, MAP2, MAP2K1, MAPK1, MAPK3, MAPT, MCAM, MIXL1, MME, MNX1, MYC, MYH3, MYOD1, MYOG, NANOG, NCAM1, NEFL, NES, NEUROG3, NGFR, NKX2-5, NODAL, NOG, NOTCH1, NR5A2, OTX2, PAX3, PAX5, PAX6, PAX7, PDGFRA, PDX1, PECAM1, PODXL, POU5F1, PROM1, PTPRC, RAF1, ROCK1, RPS4Y1, S100B, SDC1, SHH, SLC2A2, SNAI2, SOX10, SOX17, SOX2, SOX7, SOX9, SP1, SPARC, SPI1, SRF, SST, STAT1, STAT3, STAT5A, SYP, SYT1, TBXT, TERT, TFRC, TGFB1, TGIF1, TH, THBD, THY1, TNFRSF1A, TNFRSF1B, TNFRSF8, TNNI3, TP63, TWIST1, UTF1, VCAM1, VIM, ZFP42, ZFX
Column: 41467_2018_4011_MOESM5_ESM.xlsx-Sheet1-Supplementary_Data_2_Non-normalized_Expression_data_for_embryoid_body_differentiation_assays
Caption: and directed conditions designed to promote initial differentiation into ecto-, meso-, or endoderm lineages, respectively**2**  Supplementary Data 2

Genes (188): ABCB1, ABCG2, ACTA2, ACTB, ACTN1, ADIPOQ, AFP, ALB, ALPL, ANPEP, APOE, BMP2, CAMK2A, CAPN1, CD14, CD151, CD19, CD24, CD34, CD36, CD4, CD44, CD59, CD9, CDCP1, CDH1, CDH15, CDH2, CDH5, CDKN2A, CDX2, CEACAM1, CGB8, CRABP2, CREBBP, CRIPTO, CSF1R, CTNNB1, CXCR4, DDX3X, DDX3Y, DES, DLL1, DLX5, DPPA3, E2F1, EN1, ENG, ENO3, EP300, EPCAM, EPHB2, ERAS, FABP1, FABP2, FABP4, FAS, FCGR3A, FCGR3B, FGF10, FGF2, FGFR2, FN1, FOXA1, FOXA2, FOXD3, FUT4, GAPDH, GATA2, GATA3, GATA4, GATA6, GCG, GFAP, GNL3, GREM1, GSC, GSK3B, HAND1, HHEX, HLA-DRA, HNF1A, HNF1B, HNF4A, HTATSF1, ICAM1, IFNGR1, IGFBP3, INHBA, IRF6, ISL1, ITGA2B, ITGA4, ITGA6, ITGAL, ITGAM, ITGAV, ITGAX, ITGB1, ITGB2, ITGB3, JAG1, JMJD6, KDR, KIT, KLF4, LEF1, LHX2, LIN28A, LRP2, MAP2, MAP2K1, MAPK1, MAPK3, MAPT, MCAM, MIXL1, MME, MNX1, MYC, MYH3, MYOD1, MYOG, NANOG, NCAM1, NEFL, NES, NEUROG3, NGFR, NKX2-5, NODAL, NOG, NOTCH1, NR5A2, OTX2, PAX3, PAX5, PAX6, PAX7, PDGFRA, PDX1, PECAM1, PODXL, POU5F1, PROM1, PTPRC, RAF1, ROCK1, RPS4Y1, S100B, SDC1, SHH, SLC2A2, SNAI2, SOX10, SOX17, SOX2, SOX7, SOX9, SP1, SPARC, SPI1, SRF, SST, STAT1, STAT3, STAT5A, SYP, SYT1, TBXT, TERT, TFRC, TGFB1, TGIF1, TH, THBD, THY1, TNFRSF1A, TNFRSF1B, TNFRSF8, TNNI3, TP63, TWIST1, UTF1, VCAM1, VIM, ZFP42, ZFX
Column: 41467_2018_4011_MOESM6_ESM.xlsx-Sheet1-Supplementary_Data_3_Normalized_Expression_data_for_embryoid_body_differentiation_assays; 41467_2018_4011_MOESM6_ESM.xlsx-Sheet1-Unnamed_7
Caption: 10, and 16 days of differentiation for expression of 190 genes (Supplementary data 2, **3**)  Supplementary Data 3

Genes (96): ABCB1, ABCG2, ACTB, AFP, ALB, ANPEP, APOE, CAMK2A, CD14, CD19, CD24, CD4, CD9, CDCP1, CDH15, CDX2, CGB8, CRABP2, CTNNB1, DDX3X, DDX3Y, DLL1, DPPA3, E2F1, EN1, EPCAM, ERAS, FABP2, FABP4, FAS, FCGR3A, FCGR3B, FOXA1, FOXA2, FUT4, GAPDH, GATA3, GATA4, GATA6, GCG, GFAP, GNL3, GREM1, GSK3B, HHEX, HNF4A, HTATSF1, ICAM1, IGFBP3, INHBA, ITGA4, ITGA6, ITGAV, ITGAX, ITGB1, ITGB2, ITGB3, KDR, KIT, LEF1, LHX2, LIN28A, LRP2, MAPK1, MAPK3, MME, MYC, MYH3, NEFL, NGFR, NKX2-5, NODAL, NR5A2, OTX2, PAX6, RAF1, ROCK1, SDC1, SNAI2, SOX10, SOX17, SOX7, SPARC, SPI1, STAT3, SYP, SYT1, TFRC, TH, THBD, TNFRSF8, TP63, TWIST1, UTF1, VIM, ZFX
Column: 41467_2018_4011_MOESM10_ESM.xlsx-Plate_2_2165-Unnamed_2; 41467_2018_4011_MOESM10_ESM.xlsx-Plate_2_2165-Unnamed_9
Caption: designed and provided by the manufacturer (Fluidigm) and are listed in Supplementary data 6, **7**  Supplementary Data 7

Genes (110): ACTL6B, ADAMTS18, AQP7, ATP2B2, BST1, CACNG6, CALY, CARTPT, CBLN2, CCK, CDH17, CDX2, CFB, CLDN18, CLEC18B, CNTN2, CP, CPS1, CREB5, CRIPTO, CTSE, CYP2C18, DNMT3B, DPPA4, EGFL6, ERP27, FABP2, GAL, GAP43, GCG, GDF3, GDF6, GFAP, GHR, GLIPR1, GLTPD2, GNG3, GPD1, GPRC5A, GRIA1, GRIA2, GSTA2, GUCA2B, HAPLN1, HMGCS2, HPN, ITLN1, KCNJ2, KRT15, KRT17, LGALS4, LIN28A, LSP1, MBNL3, MISP, MRLN, MS4A8, MST1, MTUS2, MUC13, MYL4, MYO1A, MYOG, NANOG, NEFL, OLIG1, OLIG2, OMG, PAPPA, PAX2, PITX2, PLA2G5, PLAC1, POU5F1, PPARG, PTF1A, PTH1R, RGS4, RTN1, S100A7, SALL4, SCG2, SCGB1A1, SCGB3A1, SCN3B, SERPINB2, SEZ6L, SGCD, SLC1A2, SLC39A2, SLC3A1, SLC5A12, SLN, SMTNL2, SNAP91, SPINK1, SPINK4, SST, SVOP, SYT11, TCN1, TENM2, TM4SF4, TMEM132C, TMEM45A, TMEM72, TNNT3, TRIM55, VGLL1, ZFP42
Column: 41467_2018_4011_MOESM7_ESM.xlsx-isci_ts_exprssion_full_txt-Unnamed_2
Caption: representing the three embryonic germ layers and extra- embryonic membranes was established (Supplementary data **4**)  Supplementary Data 4

Genes (109): ACTL6B, ADAMTS18, AQP7, ATP2B2, BST1, CACNG6, CALY, CARTPT, CBLN2, CCK, CDH17, CDX2, CFB, CLDN18, CLEC18B, CNTN2, CP, CPS1, CREB5, CRIPTO, CTSE, CYP2C18, DNMT3B, DPPA4, EGFL6, ERP27, FABP2, GAL, GAP43, GCG, GDF3, GDF6, GFAP, GHR, GLIPR1, GLTPD2, GNG3, GPD1, GPRC5A, GRIA1, GRIA2, GSTA2, GUCA2B, HAPLN1, HMGCS2, HPN, ITLN1, KCNJ2, KRT15, KRT17, LGALS4, LIN28A, LSP1, MBNL3, MISP, MRLN, MS4A8, MST1, MTUS2, MUC13, MYL4, MYO1A, MYOG, NANOG, OLIG1, OLIG2, OMG, PAPPA, PAX2, PITX2, PLA2G5, PLAC1, POU5F1, PPARG, PTF1A, PTH1R, RGS4, RTN1, S100A7, SALL4, SCG2, SCGB1A1, SCGB3A1, SCN3B, SERPINB2, SEZ6L, SGCD, SLC1A2, SLC39A2, SLC3A1, SLC5A12, SLN, SMTNL2, SNAP91, SPINK1, SPINK4, SST, SVOP, SYT11, TCN1, TENM2, TM4SF4, TMEM132C, TMEM45A, TMEM72, TNNT3, TRIM55, VGLL1, ZFP42
Column: 41467_2018_4011_MOESM7_ESM.xlsx-isci_ts_exprssion_full_txt-Unnamed_3
Caption: representing the three embryonic germ layers and extra- embryonic membranes was established (Supplementary data **4**)  Supplementary Data 4

Paper: PMC5954055
